Source: Rummagene, which extracts columns of genes from supplementary tables. Genes are given as human symbols even where the study used another organism, and not in the table's order.

Genes (6): NQO1, PTGS2, HMOX1, IL6, GAPDH, BCL2
Column: antioxidants-08-00348.nxml--Gene_Target
Caption: amplification. PCR amplification was accomplished using specific primers (Bioneer, Daejeon, Korea), as reported in **Table 1**  The list of PCR primers employed in the present studyiNOSCOX-2TNF-αIL-1βIL-6Bcl-2HO-1NQO1CatalaseGAPDH

Paper: PMC6770444
